Paper: PMC4460763
Source: Rummagene, which extracts columns of genes from supplementary tables. Genes are given as human symbols even where the study used another organism, and not in the table's order.

Column: 13039_2015_147_MOESM3_ESM.xls-Sheet1-Unnamed_3
Genes (40): SAMHD1 RUNX1 DYRK1A KCNE2 APP BACH1 CREBBP LARGE1 ITGB2 ETS2 TMPRSS2 MYBPC3 TIAM1 COL6A2 SRD5A2 NOS1 PRMT2 SIM2 SHANK2 SLC19A1 ADAMTS5 HSPA13 PSMG1 ERG IL4 CACNA1A NCAM2 RTN4 CYYR1 KCNAB1 BTG3 GBE1 SAMSN1 KCNJ6 HLCS TFF1 OLIG2 TMPRSS15 RIPK4 HEXA

Column: 13039_2015_147_MOESM2_ESM.xls-Sheet1-Unnamed_3
Genes (36): APP DNAH5 SIK1 NCAM2 SAMSN1 HSPA13 COL6A3 SCN1A COL6A2 ALX4 NOS1 PRPF31 PANK2 TIAM1 TH PAK5 RTN4 HLCS SLC19A1 CYYR1 TMPRSS15 RIPK4 CREBBP KCNE2 ITGB2 ATP5PF ERG SIM2 RUNX1 OLIG2 TERT TFF1 DYRK1A ADAMTS5 BACH1 ETS2
